Paper: PMC12855817
Gene lists read by software from the paper's tables and supplementary files (Rummagene). Names were converted to human gene symbols, whatever the organism studied; row order is not kept.

Column: 41698_2025_1249_MOESM1_ESM.pdf-0-Gene
Genes (42): ACIN1, AFF3, AIFM1, AKT1, AKT2, AKT3, APAF1, ARID1A, ASXL1, ATF1, ATF2, ATM, ATRX, AVEN, BACH2, BAD, BAK1, BAX, BBC3, BCL11A, BCL2, BCL2A1, BCL2L1, BCL2L10, BCL2L11, BCL2L13, BCL2L2, BCL6, BID, BIK, BIRC2, BIRC3, BIRC5, BIRC6, BIRC7, BMF, BRAF, BTG1, CASP1, CASP10, CASP14, CASP2

Column: 41698_2025_1249_MOESM1_ESM.pdf-1-CASP3
Genes (43): CASP4, CASP5, CASP6, CASP7, CASP8, CASP9, CCND1, CDKN1A, CDKN1B, CDKN2A, CDX2, CELSR3, CFLAR, CREB1, CREBBP, CRLF2, CSNK2A1, DAP, DAPK1, DAPK3, DAXX, DDIT4, DEPTOR, DIABLO, DNMT3A, DOT1L, DUX4, EIF4EBP1, EIF4G2, EP300, ERG, ESR1, ETV6, EZH2, FADD, FAF1, FAIM, FAS, FASLG, FHIT, FLCN, FLT1, FLT3

Column: 41698_2025_1249_MOESM1_ESM.pdf-2-FOS
Genes (45): FOXO1, FOXO3, FOXO4, GAB2, GSK3A, GSK3B, GZMA, GZMB, HDAC9, HOXA3, HOXA5, HOXA9, HRK, HTRA2, IKZF1, IL10, IL7, IL7R, JAK1, JAK2, JUN, KDM6A, KMT2D, KRAS, LYN, MAP2K1, MAP2K2, MAP2K3, MAP2K4, MAP2K6, MAP2K7, MAP3K11, MAP3K12, MAPK1, MAPK10, MAPK14, MAPK3, MAPK9, MAPKAPK2, MAX, MCL1, MDM2, MDM4, MEIS1, MELK

Column: 41698_2025_1249_MOESM1_ESM.pdf-3-MKNK2
Genes (45): MTOR, MXD1, MYC, NF1, NFKB1, NOTCH1, NOTCH2, NOTCH3, NOTCH4, NRAS, PAWR, PAX5, PDCD4, PDCD6IP, PDK1, PEA15, PHLDA3, PIDD1, PIK3CA, PIK3R1, PMAIP1, POLR2A, POLR2B, PRKCD, PTEN, PTPN11, PTPRS, PTRH2, RAG1, RB1, RGCC, RHEB, RICTOR, ROS1, RPS6KA1, RPS6KA3, RPS6KB1, RPS6KB2, RUNX1, SETD2, SH3RF1, SIVA1, STAT3, STAT5A, STAT5B

Column: 41698_2025_1249_MOESM1_ESM.pdf-4-STK17B
Genes (34): STK26, STK3, STK4, TET2, THEM4, TNF, TNFRSF10A, TNFRSF10C, TNFRSF13B, TNFRSF13C, TNFRSF1A, TNFRSF6B, TNFSF10, TNFSF13, TNFSF13B, TP53, TRADD, TRAF3, TRAF6, TRIM24, TSC1, TSC2, TWIST1, VCP, VDAC1, VDAC2, WEE1, WWOX, XAF1, XIAP, YAP1, YWHAB, YWHAE, YWHAZ

Column: 41698_2025_1249_MOESM1_ESM.pdf-11-Gene
Genes (51): ACIN1, AFF3, AIFM1, AKT1, AKT2, AKT3, ANKHD1, APAF1, ARID1A, ASXL1, ATF1, ATF2, ATM, ATRX, AVEN, BACH2, BAD, BAK1, BAX, BBC3, BCL11A, BCL2, BCL2A1, BCL2L1, BCL2L10, BCL2L11, BCL2L13, BCL2L2, BCL6, BID, BIK, BIRC2, BIRC3, BIRC5, BIRC6, BIRC7, BMF, BRAF, BTG1, CASP1, CASP10, CASP14, CASP2, CASP3, CASP4, CASP5, CASP6, CASP7, CASP8, CASP9, CCND1

Column: 41698_2025_1249_MOESM1_ESM.pdf-12-CDKN1A
Genes (53): CDKN1B, CDKN2A, CDKN2B, CDX2, CELSR3, CFLAR, CREB1, CREBBP, CRLF2, CSNK2A1, DAP, DAPK1, DAPK3, DAXX, DDIT4, DEPTOR, DIABLO, DNMT3A, DOT1L, EIF4EBP1, EP300, ERG, ESR1, ETV6, EZH2, FADD, FAF1, FAIM, FAS, FASLG, FHIT, FLCN, FLT1, FLT3, FOS, FOXO1, FOXO3, FOXO4, GAB2, GSK3A, GSK3B, GZMA, GZMB, HDAC9, HOXA3, HOXA5, HOXA9, HRK, HTRA2, IKZF1, IL10, IL7, IL7R

Column: 41698_2025_1249_MOESM1_ESM.pdf-13-JAK1
Genes (51): JAK2, JUN, KDM6A, KRAS, LYN, MAP2K1, MAP2K2, MAP2K3, MAP2K4, MAP2K6, MAP2K7, MAP3K11, MAP3K12, MAPK1, MAPK10, MAPK14, MAPK3, MAPK9, MAX, MCL1, MDM2, MDM4, MEIS1, MELK, MKNK2, MTOR, MXD1, NF1, NFKB1, NOTCH1, NOTCH2, NOTCH3, NOTCH4, NRAS, PAWR, PAX5, PDCD4, PDCD6IP, PDK1, PEA15, PHLDA3, PIDD1, PIK3CA, PIK3R1, PMAIP1, POLR2A, POLR2B, PRKCD, PTEN, PTPN11, PTPRS

Column: 41698_2025_1249_MOESM1_ESM.pdf-14-PTRH2
Genes (44): RAG1, RB1, RGCC, RHEB, RICTOR, ROS1, RPS6KA1, RPS6KA3, RPS6KB1, RPS6KB2, RUNX1, SETD2, SH3RF1, SIVA1, STAT3, STAT5A, STAT5B, STK17B, STK3, STK4, TET2, THEM4, TNF, TNFRSF1A, TNFRSF6B, TNFSF10, TNFSF13, TNFSF13B, TP53, TRADD, TRAF3, TRAF6, TRIM24, TSC1, TSC2, TWIST1, VDAC1, VDAC2, WEE1, WWOX, XAF1, XIAP, YAP1, YWHAB

Column: 41698_2025_1249_MOESM1_ESM.pdf-15-FeatureName
Genes (41): AIF1, ALOX5AP, ARHGEF3, ASPH, ATXN1, BLNK, CCDC85B, CD109, DTNA, FKBP5, FMNL2, GAS7, GYPC, HMGA2, IGF2BP2, LST1, MACROD1, MCTP1, MPO, NEGR1, NRIP1, PAM, PLD1, PLXDC2, PRSS12, PTPN14, PUDP, PUS7, SEL1L3, SLC25A6, SNTB1, SORBS2, SUMF1, TBXAS1, THSD7A, TMEM181, TRIO, UNG, UST, ZDHHC14, ZFHX3

Column: 41698_2025_1249_MOESM1_ESM.pdf-16-OSBPL3
Genes (41): ADAT2, AHCY, ANXA2, ATP5MC1, C1QBP, CD99, DPH6, EIF1AX, EIF4EBP1, FARSB, GPM6B, KCNAB2, KLHL5, LGALS1, MFSD1, MGST2, MTHFD1L, NDUFAF8, NKG7, NME4, P2RY8, PAG1, PIK3C3, PLCB1, PPM1H, PSMG4, PTCH1, PTPRE, RHOH, RPS4X, SCARB1, SH2B3, SRM, STS, SYNGR1, TARBP1, TMEM117, TPI1, TRPM2, TSEN2, TXN

Column: 41698_2025_1249_MOESM1_ESM.pdf-17-NT5DC1
Genes (46): ACER3, ANKMY1, AUTS2, BAX, CACNB4, CDK4, CLNS1A, COLGALT1, CSTF3, DDB2, DHRSX, DNAJC10, EIF2S3, ENO1, GADD45GIP1, GINS2, GNL3, HDAC4, LMO2, MCM2, MCM4, MCM6, MRPS12, MRPS26, MRTO4, MTHFD1, MYC, NMD3, NME1, PDCD5, PRSS57, PUM3, RIMKLB, RNF149, RPS27L, S100A16, SBF2, SCFD2, SIL1, SMAD3, SPART, SSBP4, TAGLN2, TBC1D4, TBC1D8, TOMM40

Column: 41698_2025_1249_MOESM1_ESM.pdf-18-CSMD1
Genes (45): AK2, APBA1, ATIC, CDKN1A, CENPX, CMC1, DCTPP1, DNTT, DSE, E2F1, EIF5B, EMP3, ERI3, FABP5, FANCA, GPATCH4, GPX4, HIP1, HSPE1, IGFBP2, MCM3, MCM5, MGMT, MICOS13, MRPL20, NAA25, NDUFAF6, NOLC1, NREP, OSBPL1A, PAICS, PIGL, PITPNC1, POLR2H, PRKX, SESN1, SMC1A, SPECC1, SPMIP7, SYNE2, TAF1D, TBCD, TKT, TRAPPC2L, ZMAT3

Column: 41698_2025_1249_MOESM1_ESM.pdf-19-WWOX
Genes (45): ABCC4, ABCE1, ACAT1, ANKS1A, ARL2, ATP11A, ATP8B4, BST2, CBFA2T3, CDK2AP1, CTPS1, CUL1, DGLUCY, DUT, EIF2B3, EIF5A, ELMO1, FNDC3B, GART, GGCT, HINT1, L3MBTL3, LRCH1, MIF, MRPL4, NAE1, NCOA7, NUDT5, NUP210, PHB1, POLE, POLE2, PPFIBP1, PPP1R14B, RBM38, RPL12, RPRD1A, RPS2, RREB1, SEPTIN6, TAOK3, TEX14, TIMM13, TIMM8B, TMA16

Column: 41698_2025_1249_MOESM1_ESM.pdf-20-GOLIM4
Genes (46): APRT, ASCC3, ATP5MC3, BAG1, BZW2, CENPP, CMSS1, CRIM1, DDX21, DKC1, DMC1, EEF1E1, EIPR1, EYA4, FAR2, FOXK2, GMDS, GNL3L, HMGA1, HSPD1, IARS1, IPO5, MPG, MRPL11, NAA10, NDUFB2, NOP56, NPM1, PA2G4, PHACTR1, PHPT1, PM20D2, PMM2, POLR2I, RNASET2, RPL36, RPLP0, RPLP1, RPS17, RPS19, S100A4, TRAF3, TRMT11, UNC93B1, VWA8, WDFY4

Column: 41698_2025_1249_MOESM1_ESM.pdf-21-GRB10
Genes (48): ABCB7, ABCF1, ABHD17B, ABHD18, ABL1, ACADM, ACBD6, ACSL4, ALG8, ARHGAP18, ARMC2, DDT, DDX10, DHFR, EBNA1BP2, EIF2AK2, EIF4G1, ETV6, GBE1, GSTO1, GTF3A, HSP90AB1, IKBIP, IL17RA, ITPA, KDM6A, LYRM4, LYST, MRPL3, MTR, NUCLEOLIN, PDE8A, PMS1, POLD2, POLR2E, PPA1, PPA2, PRKDC, RNASEH2C, RNF213, RPS12, RPS18, SH3RF1, SLC20A2, SPG7, SRI, UBE2G2, UBE3D

Column: 41698_2025_1249_MOESM1_ESM.pdf-22-ACTN4
Genes (48): ACYP2, ADAR, ADK, ADPGK, ADSS2, AFF1, AFF3, AFG3L2, AGO2, AHCTF1, AHCYL2, AHI1, AIMP1, AKR7A2, ALG13, AMD1, AMZ1, ANAPC5, ANKRD10, ANKRD13D, ANKRD17, ANKRD26, ANP32A, AOPEP, AP2S1, APEX1, APLP2, APPL1, ARFGEF2, ARGLU1, ARHGAP25, ARHGAP4, ARHGDIA, ARHGEF18, ARHGEF6, ARL8B, ARPC1B, ASAP2, ATE1, ATF7IP2, ATG10, ATG3, ATG7, ATP13A3, ATP1B3, ATP2C1, ATP5F1A, ATP5F1B

Column: 41698_2025_1249_MOESM1_ESM.pdf-23-ATP5F1C
Genes (49): ARLN, ATP5F1D, ATP5F1E, ATP5IF1, ATP5MC2, ATP5ME, ATP5MF, ATP5MJ, ATP5MK, ATP5PD, ATP5PF, ATP6V0D1, ATP6V0E1, ATP6V1F, ATP6V1H, ATP8A1, ATR, ATRN, ATXN10, ATXN7L1, AVL9, B3GNT2, B4GALT1, BABAM2, BAHCC1, BBLN, BCAT1, BICD1, BLOC1S1, BLTP2, BMP2K, BOD1L1, BRCA1, BRCA2, BRIP1, BRK1, BTF3, BTK, C19orf53, CACNA2D4, CAMK2D, CAMKMT, CANX, CAPNS1, CARD8, CARS2, CBR4, CLMB, LTAP1

Column: 41698_2025_1249_MOESM1_ESM.pdf-24-CBX3
Genes (48): CCDC12, CCDC138, CCDC14, CCDC91, CCNB1IP1, CCNY, CCT3, CCT5, CCT6A, CCT7, CCT8, CD48, CD63, CDC123, CDC45, CDCA7, CDCA7L, CDK12, CDV3, CDYL, CENPH, CEP83, CEP85L, CERS6, CFAP97, CFDP1, CHAF1A, CHCHD2, CHCHD3, CHD7, CHEK1, CHMP2A, CHST11, CHST15, CIAO1, CIB1, CLASP2, CLEC14A, CLSPN, CLTA, CLTC, CMIP, CMPK1, CNBP, CNST, CNTLN, COA1, COA4

Column: 41698_2025_1249_MOESM1_ESM.pdf-25-COMMD10
Genes (49): COMMD6, COMT, COPS9, COX4I1, COX5A, COX5B, COX6C, COX7A2, COX7B, COX7C, CPLANE1, CPNE8, CPSF6, CRACR2A, CRADD, CSE1L, CSK, CTBP2, CTSC, CUL4A, CUTA, CYBA, CYC1, CYCS, CYTIP, DAD1, DAP, DAP3, DARS1, DAZAP1, DBI, DBNL, DCTN4, DDB1, DDX18, DDX24, DDX3X, DDX42, DDX46, DDX50, DECR1, DEK, DENND1A, DENND6A, DERA, DGKH, DHTKD1, DHX30, DHX36

Column: 41698_2025_1249_MOESM1_ESM.pdf-26-DIAPH2
Genes (41): DICER1, DIDO1, DNA2, DNAJC2, DNM1L, DNMT1, DOCK10, DOCK2, DOK3, DOP1A, DPP7, DPYD, DRAP1, DTL, DYM, DYNC2I1, E2F3, EBPL, ECHDC1, ECHS1, EDF1, EEA1, EEF1A1, EEF1B2, EEF2, EFR3A, EFTUD2, EHMT1, EID1, EIF2AK4, EIF2S2, EIF3A, EIF3B, EIF3E, EIF3I, EIF3J, EIF3K, EIF3M, EIF4B, EIF6, ELOB

Column: 41698_2025_1249_MOESM1_ESM.pdf-27-ENSG00000286153
Genes (46): ENY2, EP400, EPB41, EPRS1, ERG, ERH, ERP29, ESD, ESF1, ETFA, ETNK1, EVI5, FAIM, FAM120A, FAM135A, FAM204A, FARS2, FAU, FBL, FBXL17, FBXL20, FBXL4, FBXW4, FDPS, FERMT3, FIS1, FKBP1A, FKBP3, FOXK1, FOXO3, FPGS, FTL, FTO, G3BP1, GAB1, GAB2, GALNT1, GALNT2, GANAB, GAPDH, GATAD2A, GDI2, GGA2, GIT2, GLO1, GLRX3

Column: 41698_2025_1249_MOESM1_ESM.pdf-28-GLS
Genes (48): GMPS, GNA15, GNPTAB, GOPC, GPATCH2, GPD2, GRB2, GSPT1, GSTK1, GSTP1, GTF2F2, GTF3C6, GTPBP4, GUK1, HACD3, HAUS1, HCLS1, HDAC2, HDDC2, HDLBP, HELLS, HERC4, HIBADH, HIBCH, HIF1A, HIVEP2, HM13, HNRNPAB, HNRNPF, HPRT1, HTR1F, HTRA3, HTT, HUWE1, ICE2, IFITM2, IFT25, IGF1R, IKBKB, IKZF1, IMMT, ING5, INPP4A, INTS7, INVS, IPO7, IQCB1, IRAK3

Column: 41698_2025_1249_MOESM1_ESM.pdf-29-IREB2
Genes (44): IRF1, ITFG1, ITM2C, JTB, KHSRP, KIF16B, KNTC1, KPNB1, LAMP1, LAMTOR1, LAMTOR4, LAMTOR5, LAP3, LARP1, LARP4, LARP4B, LARS1, LCLAT1, LDAH, LDHA, LDHB, LGR6, LIG1, LIMD1, LIMD2, LIMS1, LMAN1, LONP2, LRBA, LRPPRC, LRRK1, LSM2, LSM3, LSM5, LSM6, LSM7, LSM8, LUC7L3, LUZP1, LYPLA1, LYRM2, MACF1, MAML3, MAP1LC3B

Column: 41698_2025_1249_MOESM1_ESM.pdf-30-MAP3K20
Genes (46): MAP3K5, MAP4, MAP4K5, MAPK14, MAT2A, MAZ, MBD2, MBNL3, MCM10, MCM9, MCMBP, MDH2, MDN1, ME2, MED28, MEF2A, METAP2, METTL15, METTL26, MGST3, MICOS10, MMS22L, MPC1, MPRIP, MRE11, MRPL1, MRPL14, MRPL33, MRPL34, MRPL57, MRPS27, MRPS34, MSH2, MSH6, MSN, MT-ATP8, MT-ND1, MT-ND2, MT-ND4L, MT-ND5, MT-ND6, MYCBP2, MYDGF, MYH9, MYL6B, MZT2A

Column: 41698_2025_1249_MOESM1_ESM.pdf-31-MZT2B
Genes (49): COXFA4, NAA15, NAA38, NAA50, NACA, NAP1L1, NAP1L4, NARS2, NBDY, NCF4, NCK2, NDC1, NDUFA1, NDUFA10, NDUFA11, NDUFA12, NDUFAB1, NDUFB1, NDUFB10, NDUFB11, NDUFB3, NDUFB4, NDUFB7, NDUFB8, NDUFB9, NDUFS3, NDUFS4, NDUFS5, NDUFS6, NDUFS8, NDUFV1, NEDD8, NFX1, NGLY1, NHP2, NIFK, NIPSNAP2, NKTR, NLK, NOL10, NOL7, NOL8, NOP10, NOP58, NSA2, NSMAF, NSRP1, NT5C3A, NUBPL

Column: 41698_2025_1249_MOESM1_ESM.pdf-32-NUDC
Genes (47): NUDT1, NUDT3, NUP205, NUP93, NVL, OGDH, OGT, OLA1, ORC3, ORC6, ORMDL1, OSTC, PABPC1, PABPC4, PARK7, PARP1, PARP14, PARP4, PARP8, PARVG, PAXX, PBX3, PCLAF, PCMTD1, PCNA, PDAP1, PDCD2, PDE3B, PEBP1, PFDN2, PFKL, PFN1, PGAM1, PGD, PGK1, PGLS, PHB2, PHC3, PHF14, PHF20, PHF3, PHKB, PIGN, PIK3CB, PIK3R1, PIP5K1A, PITPNB

Column: 41698_2025_1249_MOESM1_ESM.pdf-33-PKIG
Genes (49): PKM, PLAC8, PLP2, PNISR, PNN, PNP, PNPT1, POLA1, POLE3, POLR1C, POLR1D, POLR1F, POLR2F, POLR2L, POM121, POMP, PPIA, PPIB, PPIH, PPIP5K2, PPM1G, PPP3CB, PRDX3, PRDX5, PRDX6, PRELID1, PREX1, PRKACB, PRKRIP1, PRMT1, PRMT3, PSD3, PSMA1, PSMA3, PSMA4, PSMA5, PSMA7, PSMB1, PSMB4, PSMB5, PSMB8, PSMC5, PSMD13, PSMD7, PSME1, PSME2, PTK2, PTK2B, PTPRJ

Column: 41698_2025_1249_MOESM1_ESM.pdf-34-PYCARD
Genes (48): R3HDM2, RAB34, RABEP1, RABGAP1L, RABL6, RACK1, RAD23A, RAD23B, RAD51, RAD51B, RAD54L2, RALBP1, RAN, RANBP1, RAPGEF1, RASA2, RASGRP2, RASSF3, RBBP4, RBBP8, RBIS, RBL1, RBM17, RBM26, RBM3, RBX1, RCC2, RECQL, RFC2, RFC3, RFTN1, RFX7, RIF1, RILPL2, RIOK1, RIPOR2, RNASEH2B, RNF111, RNF13, RNF130, RNF216, RNPS1, ROMO1, RPA2, RPA3, RPAP2, RPIA, RPL10

Column: 41698_2025_1249_MOESM1_ESM.pdf-35-RPL10A
Genes (48): RPL11, RPL13, RPL13A, RPL14, RPL15, RPL17, RPL18, RPL18A, RPL19, RPL21, RPL22, RPL22L1, RPL23, RPL23A, RPL24, RPL26, RPL27, RPL27A, RPL28, RPL29, RPL3, RPL30, RPL31, RPL32, RPL34, RPL35, RPL35A, RPL36A, RPL36AL, RPL37, RPL37A, RPL38, RPL39, RPL4, RPL41, RPL5, RPL6, RPL7, RPL7A, RPL8, RPL9, RPLP2, RPN2, RPS10, RPS11, RPS13, RPS14, RPS15

Column: 41698_2025_1249_MOESM1_ESM.pdf-36-RPS15A
Genes (49): RPS16, RPS20, RPS21, RPS23, RPS24, RPS25, RPS26, RPS27, RPS27A, RPS28, RPS29, RPS3, RPS3A, RPS5, RPS6, RPS7, RPS8, RPS9, RPSA, RPTOR, RRAS2, RRP1B, RSL1D1, RSU1, RUNX1, RUVBL1, RWDD1, S100A6, SCAI, SCCPDH, SCMH1, SDAD1, SEC61B, SEC61G, SEC62, SEC63, SEH1L, SELENOI, SELENOO, SEM1, SEPTIN11, SEPTIN9, SERBP1, SERF2, SERINC5, SERP1, SERPINB1, SETD3, SETD5

Column: 41698_2025_1249_MOESM1_ESM.pdf-37-SETDB2
Genes (44): SF3A3, SF3B3, SF3B5, SFMBT2, SHLD2, SHPRH, SIMC1, SIPA1L3, SIVA1, SKIC3, SLBP, SLC23A2, SLC25A13, SLC25A3, SLC25A36, SLC25A5, SLC39A11, SLC4A7, SLIRP, SMC1B, SMC6, SMDT1, SMG6, SMIM26, SMS, SMYD3, SND1, SNF8, SNRNP25, SNRNP70, SNRPA1, SNRPB, SNRPC, SNRPD1, SNRPD2, SNRPD3, SNRPE, SNRPF, SNRPG, SNU13, SNX25, SNX29, SNX5, SOD1

Column: 41698_2025_1249_MOESM1_ESM.pdf-38-SOD2
Genes (47): SP100, SP110, SPCS1, SPCS3, SPG11, SPIDR, SPINT2, SRBD1, SREK1IP1, SRGN, SRP72, SRPK1, SRPK2, SRSF11, SRSF2, SSB, SSBP1, SSR4, SSU72, STK3, STX7, SUB1, SUCLA2, SUCLG2, SUGP2, SUMF2, SUPT16H, SYNCRIP, SYTL3, TALDO1, TARDBP, TASOR2, TBC1D1, TBC1D14, TBC1D22A, TBC1D32, TBCA, TBCK, TCERG1, TCF25, TERT, TET3, TEX10, TFAM, TFB1M, TGFB1, TGFBR2

Column: 41698_2025_1249_MOESM1_ESM.pdf-39-THADA
Genes (47): THOC7, THUMPD2, TK1, TMA7, TMEM14B, TMEM14C, TMEM165, TMEM258, TMSB10, TMTC2, TNPO1, TNRC6A, TOMM20, TOMM22, TOMM7, TPGS2, TPM3, TPP2, TPT1, TRAPPC9, TRIM44, TRMT112, TTC17, TTC19, TUBGCP3, TUFM, TULP4, TXNL4A, TXNRD1, TYW1, UBA2, UBA3, UBA52, UBAC2, UBAP2, UBAP2L, UBE2E1, UBE2E2, UBE2L3, UBE2V2, UBE3C, UCK2, UIMC1, UQCR10, UQCR11, UQCRB, UQCRFS1

Column: 41698_2025_1249_MOESM1_ESM.pdf-40-UQCRH
Genes (48): UQCRQ, URI1, USP10, USP14, USP32, USP37, UTP18, UTP6, UXS1, VAV1, VCP, VDAC1, VDAC2, VDAC3, VGLL4, VIM, VKORC1L1, VPS13A, VPS36, VPS54, VRK1, VRK2, WDFY3, WDHD1, WDR1, WDR33, WDR43, WDR49, WDR70, WDR76, WRN, XPO5, XPO6, XRCC5, XRCC6, YARS1, YBX1, YEATS2, YWHAG, ZC3H15, ZEB2, ZFAND5, ZFP36L2, ZFX, ZMIZ1, ZMYM4, ZNF124, ZNF33A

Column: 41698_2025_1249_MOESM1_ESM.pdf-41-ZNF37BP
Genes (11): ZNF43, ZNF431, ZNF609, ZNF706, ZNF718, ZNF83, ZNF91, ZRANB2, ZRANB3, ZXDC, ZZZ3

Column: 41698_2025_1249_MOESM1_ESM.pdf-42-FeatureName
Genes (44): AAK1, ABCC4, ALOX5AP, ARHGAP10, ATP8B4, ATXN1, CD109, DAZL, DTNA, FMNL2, H1-2, H1-5, H2AC11, H2AC12, H2AC16, H2AC20, H2AC6, H2BC11, H3C2, HMGA2, IGF2BP2, LRMDA, MAML2, MCTP1, NEGR1, NRIP1, OSBPL3, PAM, PLA2G4A, PLD1, PLXDC2, PRSS12, PTPN14, SEL1L3, SNTB1, SORBS2, STS, SYNE2, TBXAS1, THSD7A, TRIO, UST, ZDHHC14, ZFHX3

Column: 41698_2025_1249_MOESM1_ESM.pdf-43-ABHD17B
Genes (49): ABHD18, ABHD3, ABI1, ABL1, ABL2, ACADM, ACAP2, ACER3, ACIN1, ACSL4, ACTR2, ACYP2, ADA, ADAM17, ADAR, ADD1, ADD3, ADGRE2, ADGRE5, ADNP, AFDN, AFF1, AFF4, AFTPH, AGO2, AGO4, AGTPBP1, AHCTF1, AHCYL1, AHCYL2, AHDC1, AIF1, AK2, AKAP10, AKAP13, AKAP8L, AKNA, AKR7A2, ALMS1, AMBRA1, AMZ1, ANAPC11, ANAPC5, ANKIB1, ANKLE2, ANKMY1, ANKRD11, ANKRD12, ANKRD13D

Column: 41698_2025_1249_MOESM1_ESM.pdf-44-ANKRD26
Genes (48): ANKRD28, ANKRD44, ANKS1A, ANLN, ANO6, ANXA2, AOPEP, AP2S1, AP3B1, APAF1, APBA1, APBB1IP, APC, APIP, ARFGEF1, ARFGEF2, ARGLU1, ARHGAP15, ARHGAP18, ARHGAP25, ARHGAP35, ARHGAP4, ARHGEF12, ARHGEF18, ARHGEF3, ARHGEF6, ARHGEF7, ARID1A, ARID1B, ARID2, ARID4A, ARID5B, ARL15, ARL6IP5, ARL6IP6, ARL8B, ARMC2, ARMH3, ARPC3, ARPC5, ASAP1, ASAP2, ASCC3, ASH1L, ASH2L, ASXL2, ATAD2, ATAD2B

Column: 41698_2025_1249_MOESM1_ESM.pdf-45-ATAD5
Genes (48): ATE1, ATF6, ATF7IP, ATF7IP2, ATG10, ATG3, ATG7, ATM, ATOSA, ATP11A, ATP11B, ATP13A2, ATP2A2, ATP2B1, ATP2B4, ATP2C1, ATP6V0D1, ATP6V0E1, ATP6V1H, ATP8A1, ATP9B, ATR, ATRN, ATXN2L, ATXN7, ATXN7L1, AURKB, AUTS2, AVL9, B3GNT2, B4GALT1, BABAM2, BAHCC1, BAX, BAZ2B, BBX, BCAS3, BCAT1, BCKDHB, BCL2L13, BCL7A, BCR, BICRAL, BLM, BLNK, BLTP1, BLTP2, BMP2K

Column: 41698_2025_1249_MOESM1_ESM.pdf-46-BOD1L1
Genes (46): BPTF, BRCA1, BRCA2, BRD1, BRD7, BRI3, BRI3BP, BRIP1, BRWD1, BST2, BTBD7, BTBD9, BTRC, BUB1B, BUD31, C21orf58, C2CD5, C6orf62, CAB39, CABIN1, CACNA2D4, CACNB4, CALCB, CAMK2D, CAPZB, CARD8, CARS2, CASP8AP2, CBFA2T2, CBFA2T3, CBL, CBLB, CBR4, CBX4, CBX5, CCDC12, CCDC14, CCDC18, CCDC88A, CCDC91, CCM2, CCNL1, CCNY, CD164, CD2AP, CLMB

Column: 41698_2025_1249_MOESM1_ESM.pdf-47-CD38
Genes (48): CD46, CD96, CD99, CDC14A, CDC27, CDC42SE2, CDC45, CDC7, CDC73, CDCA5, CDK12, CDK19, CDK5RAP2, CDKAL1, CDKN1A, CDKN2D, CDT1, CDYL, CELF1, CELF2, CENPC, CENPH, CENPK, CENPM, CENPP, CENPU, CEP128, CEP135, CEP152, CEP162, CEP192, CEP57, CEP57L1, CEP85L, CERT1, CFDP1, CGAS, CHAF1A, CHD2, CHD6, CHD7, CHD8, CHD9, CHMP2A, CHRAC1, CHST11, CHST15, CIAO1

Column: 41698_2025_1249_MOESM1_ESM.pdf-48-CIP2A
Genes (49): CIRBP, CIT, CKAP5, CLASP1, CLASP2, CLEC16A, CLECL1, CLIC4, CLINT1, CLIP1, CLIP2, CLK1, CLNS1A, CLSPN, CLTA, CLTC, CMC1, CMIP, CNOT1, CNOT10, CNOT4, CNOT6, CNOT8, CNST, CNTLN, CNTRL, COA1, COLGALT1, COMMD1, COMT, COP1, COPA, COPB1, CORO1C, CPLANE1, CPNE8, CPQ, CRACR2A, CRADD, CREB1, CREBBP, CRIM1, CRLF3, CRTC3, CSE1L, CSK, CSMD1, CSTF3, CSTPP1

Column: 41698_2025_1249_MOESM1_ESM.pdf-49-CTBP2
Genes (48): CTCF, CTDSPL2, CTNNA1, CUL1, CUX1, CYB5R4, CYBA, CYRIA, CYTH1, CYTIP, DAD1, DAZAP2, DBI, DBNL, DCAF10, DCLRE1C, DCP1A, DCTN4, DDB2, DDHD1, DDT, DDX17, DDX39A, DDX3X, DDX42, DDX50, DECR1, DENND1A, DENND3, DENND4C, DENND5A, DENND6A, DERA, DGKD, DHFR, DHRSX, DHTKD1, DIAPH2, DIAPH3, DICER1, DIDO1, DIP2B, DIS3L2, DISC1, DISP1, DMC1, DMXL1, DNA2

Column: 41698_2025_1249_MOESM1_ESM.pdf-50-DNAAF9
Genes (46): DNAJC1, DNAJC10, DNAJC9, DNM1L, DNM2, DNMT1, DNTT, DOCK10, DOCK11, DOCK2, DOCK7, DOCK8, DOK3, DOP1A, DPP8, DPYD, DRC8, DSE, DTNB, DTNBP1, DUSP6, DUT, DYNC1H1, DYNLT1, E2F3, EAF2, EBF1, EEA1, EEF2, EFR3A, EFTUD2, EHMT1, EIF1AX, EIF2AK2, EIF2AK4, EIF2S3, EIF3L, EIF4A3, EIF4G3, EIPR1, ELF2, ELMO1, ELP4, EMB, EMSY, ENSA

Column: 41698_2025_1249_MOESM1_ESM.pdf-51-ENSG000002
Genes (37): ARB2A, ENTPD4, EP300, EP400, EPS15, ERC1, ERCC1, ERCC6L2, ERG, ERP44, ETF1, ETFA, ETNK1, ETV6, EVI5, EXOC2, EXOC4, EXOC6, EYA4, FAF1, FAF2, FAM111A, FAM135A, FAM168A, FAM193A, FAM204A, FANCA, FANCC, FANCD2, FANCI, FAR1, FAR2, FARS2, FBXL17, FBXL4, FBXL5, FBXO34

Column: 41698_2025_1249_MOESM1_ESM.pdf-52-FBXO42
Genes (47): FBXO5, FBXW11, FBXW4, FBXW7, FCHSD2, FER, FERMT3, FGD3, FKBP5, FLI1, FLT3, FNBP1, FNDC3A, FNDC3B, FOSB, FOXJ3, FOXK2, FOXN3, FOXO1, FOXO3, FPGS, FRS2, FRYL, FTO, FUS, GAB1, GAB2, GAK, GALNT2, GALNT7, GANAB, GAS7, GATAD2A, GATAD2B, GBE1, GBF1, GCC2, GEN1, GGA2, GIGYF2, GINS1, GIT2, GLA, GLS, GLYR1, GMNN, GMPS

Column: 41698_2025_1249_MOESM1_ESM.pdf-53-GNA12
Genes (49): GNA15, GNAS, GNB2, GNB4, GNPTAB, GOLGA4, GOLIM4, GOLPH3, GON4L, GPATCH2, GPATCH2L, GPATCH8, GPBP1L1, GPCPD1, GPD2, GPM6B, GRB10, GRB2, GRK2, GSE1, GSTK1, GTF2F1, GTSE1, GUCY1A1, GYPC, H1-10, H1-3, H1-4, H4C3, HADHB, HAUS1, HCLS1, HDAC4, HDAC9, HDLBP, HECA, HELLS, HELZ, HERC4, HEXB, HIBADH, HIBCH, HIF1A, HIP1, HIVEP2, HLA-A, HLA-B, HLA-E, HLTF

Column: 41698_2025_1249_MOESM1_ESM.pdf-54-HM13
Genes (47): HMBOX1, HMGN2, HMGXB4, HNRNPUL1, HOOK3, HSD17B11, HSH2D, HTR1F, HTRA3, HTT, HUWE1, IARS1, ICE2, IDH2, IFI16, IFT25, IGBP1, IGF1R, IGF2BP3, IGF2R, IKBKB, IKZF1, IL17RA, ILRUN, INO80, INPP4A, INPP5A, INPP5B, INSR, INTS7, INVS, IP6K1, IPO9, IQCB1, IQGAP1, IQGAP2, IRAG2, IRAK3, IREB2, IRF1, IRF2, ITFG1, ITGA4, ITGB1, ITGB3BP, ITM2C, ITPR2

Column: 41698_2025_1249_MOESM1_ESM.pdf-55-ITSN2
Genes (47): BRD10, IWS1, JAK1, JARID2, JAZF1, JUND, KANSL1L, KAT6A, KATNAL1, KATNBL1, KCMF1, KCTD20, KDM2A, KDM2B, KDM3B, KDM4C, KDM5A, KDM6A, KIAA0319L, KIAA1328, KIF11, KIF16B, KIF4A, KIF9, KLF6, KLHL2, KMT2A, KNL1, KNTC1, KPNA1, KPNA6, L3MBTL4, LAMP1, LARP4, LARP4B, LARP7, LCLAT1, LCOR, LCORL, LDAH, LGR6, LIG1, LIMD1, LIMD2, LIMS1, LIN52, LIN54

Column: 41698_2025_1249_MOESM1_ESM.pdf-56-LINC-PINT
Genes (36): LMAN2, LMBRD1, LMNB1, LMO2, LNPEP, LONP2, LPIN2, LPP, LRBA, LRCH1, LRCH3, LRRFIP2, LRRK1, LST1, LUZP1, LYN, LYRM2, LYST, MACF1, MACO1, MALT1, MAML3, MAN1A1, MAN2A1, MANBA, MAP1LC3B, MAP2K5, MAP3K2, MAP3K20, MAP3K5, MAP3K7, MAP4K5, MAPK1, MAPK14, MAPKAP1, MAPKAPK2

Column: 41698_2025_1249_MOESM1_ESM.pdf-57-MAPKBP1
Genes (45): MARCHF7, MASTL, MAX, MBD2, MBD5, MBNL2, MBNL3, MBP, MCCC1, MCL1, MCM10, MCM9, MCU, MCUB, MECP2, MED13L, MED14, MED15, MED23, MED27, MED4, MEF2A, MEF2D, MEGF9, MELK, METTL15, MGME1, MGMT, MGST2, MIB1, MICAL1, MICU1, MICU2, MIER1, MIS18BP1, MKI67, MMS22L, MOB3A, MON2, MPC1, MPG, MPHOSPH9, MPO, MPRIP, MRE11

Column: 41698_2025_1249_MOESM1_ESM.pdf-58-MRPL33
Genes (46): MRPL57, MRTFA, MSH3, MSH6, MSN, MT-ND6, MTM1, MTMR12, MTOR, MXD3, MYBL2, MYCBP2, MYH9, MYLIP, MYO15B, MYO18A, MYO1F, MYO5A, MYO9B, MZT2A, N4BP2, N4BP2L2, NAA35, NAA38, NADK2, NAE1, NBAS, NCAPD2, NCAPD3, NCAPG, NCAPG2, NCAPH, NCK2, NCKAP1L, NCOA1, NCOA2, NCOA3, NCOA6, NCOA7, NCOR2, NDC1, NDC80, NDUFA10, NEK7, NEMF, NF1

Column: 41698_2025_1249_MOESM1_ESM.pdf-59-NFATC2IP
Genes (49): NFATC3, NFX1, NGLY1, NKG7, NKTR, NLK, NLRP1, NMD3, NNT, NPEPPS, NPLOC4, NR2C2, NRDC, NREP, NRF1, NRM, NSD1, NSD2, NSD3, NSMAF, NSMCE2, NSRP1, NT5C2, NUBPL, NUCKS1, NUDT1, NUDT5, NUMA1, NUMB, NUP107, NUP205, NUP214, NUP50, NUP54, NUP88, NUP93, NVL, OFD1, OGA, OGT, OPA1, ORC3, ORC6, OSBPL9, OSER1, OSTF1, OXR1, P2RY8, PACS1

Column: 41698_2025_1249_MOESM1_ESM.pdf-60-PACSIN2
Genes (48): PAFAH1B1, PAG1, PAN3, PARP14, PARP4, PARP8, PARVG, PAXBP1, PAXX, PBRM1, PBX3, PCBD2, PCBP2, PCLAF, PCM1, PCMTD1, PCNA, PCNX1, PCNX4, PDE4D, PDE8A, PDSS2, PEX14, PFKL, PGLS, PHACTR1, PHACTR4, PHC3, PHF20L1, PHF21A, PHF3, PHIP, PHKB, PHTF1, PHTF2, PHYKPL, PI4KA, PIAS1, PICALM, PIGL, PIGN, PIH1D1, PIK3AP1, PIK3C3, PIK3CB, PIK3CD, PIK3R1, PIKFYVE

Column: 41698_2025_1249_MOESM1_ESM.pdf-61-PIP5K1A
Genes (48): PITPNC1, PKIG, PKN2, PKP4, PLAC8, PLCB1, PLP2, PLXNC1, PNN, PNP, PNRC2, POGZ, POLA1, POLE, POLE2, POLK, POLQ, POLR1F, POLR2B, POM121, POU2F1, PPA2, PPFIBP1, PPIP5K2, PPM1D, PPM1H, PPP1R10, PPP1R12A, PPP1R12B, PPP1R21, PPP2R2D, PPP2R3C, PPP2R5C, PPP2R5E, PPP3CB, PPP4C, PPP6R2, PPP6R3, PREX1, PRIM2, PRKACB, PRKD2, PRKRIP1, PRKX, PRMT2, PROM1, PRR14L, PRRC2B

Column: 41698_2025_1249_MOESM1_ESM.pdf-62-PRSS57
Genes (48): PSD3, PSEN1, PSMD1, PSME3IP1, PSMF1, PTBP3, PTCH1, PTGER4, PTK2, PTK2B, PTPN1, PTPRA, PTPRC, PTPRE, PTPRJ, PUDP, PUM2, PXK, PYCARD, QKI, QPRT, R3HCC1L, R3HDM2, RAB2A, RAB6A, RAB8A, RABEP1, RABGAP1, RABGAP1L, RABL6, RAD23B, RAD51, RAD51AP1, RAD51B, RAD54L2, RALBP1, RALGAPA1, RANBP9, RAP1A, RAP1GAP2, RAP1GDS1, RAPGEF1, RARS2, RASA2, RASSF3, RB1, RBBP4, RBIS

Column: 41698_2025_1249_MOESM1_ESM.pdf-63-RBL1
Genes (48): RBL2, RBM17, RBM23, RBM26, RBM33, RBM38, RBM39, RBM4, RBM5, RBM6, RBMS1, RC3H1, RC3H2, RCOR3, RDX, RECK, REEP3, RELCH, REPS1, RER1, RERE, REST, REV3L, RFC1, RFC2, RFTN1, RFWD3, RFX7, RGS12, RHOBTB3, RHOH, RIC1, RICTOR, RIF1, RIMKLB, RIOK3, RIPOR2, RNASEH2B, RNASEH2C, RNF111, RNF115, RNF13, RNF130, RNF149, RNF168, RNF169, RNF19A, RNF213

Column: 41698_2025_1249_MOESM1_ESM.pdf-64-RNF216
Genes (48): RNF220, RNGTT, ROCK2, RPA2, RPAP2, RPL27A, RPLP1, RPRD1A, RPRD2, RPS12, RPS19, RPS20, RPS4X, RPS6KA3, RPS9, RPTOR, RRAS2, RREB1, RRM1, RRM2, RSBN1L, RSRC1, RSU1, RTF1, RTN4, RTTN, RUNX1, RUNX2, S100PBP, SAE1, SAFB2, SAMD4A, SBF2, SCAF4, SCAF8, SCAI, SCAPER, SCLT1, SCMH1, SEC11A, SEC24B, SEC63, SECISBP2, SELENOO, SENP5, SENP7, SEPTIN2, SEPTIN6

Column: 41698_2025_1249_MOESM1_ESM.pdf-65-SERINC3
Genes (47): SERINC5, SESN1, SESTD1, SETD2, SETD5, SETDB2, SETX, SFPQ, SFSWAP, SH2B3, SH2D3C, SH3PXD2A, SH3RF1, SHCBP1, SHLD1, SHLD2, SHPRH, SHROOM3, SIMC1, SIN3A, SIPA1L3, SKA2, SKAP2, SLC12A2, SLC20A2, SLC22A16, SLC23A2, SLC25A36, SLC25A6, SLC2A3, SLC38A2, SLC38A9, SLC39A11, SLC44A2, SLMAP, SMAD3, SMARCA2, SMARCA4, SMC1A, SMC1B, SMC4, SMC5, SMC6, SMCHD1, SMG6, SMG7, SMIM3

Column: 41698_2025_1249_MOESM1_ESM.pdf-66-SMURF2
Genes (46): AFG2A, SNRNP200, SNX1, SNX25, SNX29, SOD2, SOS1, SOS2, SP100, SP110, SPAG9, SPART, SPECC1, SPG11, SPG7, SPI1, SPIDR, SPIN1, SPMIP7, SPN, SPOP, SPPL3, SPTLC1, SPTLC2, SRBD1, SRGAP2, SRGN, SRP54, SRPK2, SRSF4, SRSF5, SSR1, ST3GAL1, STAG1, STARD13, STIM1, STK10, STK24, STK3, STRN3, STX5, STX7, STX8, SUCLA2, SUCLG2, SUGP2

Column: 41698_2025_1249_MOESM1_ESM.pdf-67-SUMF1
Genes (45): SUPT3H, SUZ12, SYF2, SYK, SYNE3, SYNGR1, SYTL3, TAB2, TACC1, TACC3, TAF1, TAF11, TAF1B, TAF2, TAF3, TAOK1, TAOK3, TAPT1, TARBP1, TASOR, TBC1D1, TBC1D14, TBC1D22A, TBC1D32, TBC1D4, TBC1D8, TBCD, TBCK, TBL1X, TCF12, TCF3, TCF7L2, TENT2, TET2, TEX10, TEX14, TFB1M, TFCP2, TGFBR2, THADA, TK1, TLK2, TM9SF2, TMCC1, TMEM117

Column: 41698_2025_1249_MOESM1_ESM.pdf-68-TMEM131
Genes (46): TMEM131L, TMEM165, TMEM181, TMEM219, TMEM245, TMEM41B, TMEM65, TMEM87A, TMOD3, TMPO, TMTC2, TMX4, TNFAIP8, TNKS2, TNPO3, TNRC18, TNRC6A, TNRC6B, TOPBP1, TPGS2, TPM3, TPM4, TPP2, TRA2B, TRAF3IP2, TRAK1, TRAPPC10, TRAPPC2L, TRAPPC8, TRAPPC9, TRIM33, TRIM38, TRIM44, TRIP12, TRPC4AP, TRPM2, TRRAP, TSG101, TSPAN14, TTBK2, TTC17, TTC28, TTC39C, TTF1, TTF2, TTLL5

Column: 41698_2025_1249_MOESM1_ESM.pdf-69-TTYH3
Genes (49): TUBA1B, TUBB, TUBB6, TUBGCP3, TULP4, TXNIP, TYMS, UBA3, UBAC2, UBAP1, UBASH3B, UBC, UBE2D2, UBE2E1, UBE2E2, UBE2J1, UBE2K, UBE2Q2, UBE4B, UBN1, UBR1, UBR2, UBR3, UBR5, UBXN1, UBXN7, UCK2, UGGT1, UIMC1, UNK, UPF2, UPF3A, UPF3B, USP1, USP10, USP15, USP24, USP25, USP32, USP33, USP34, USP37, USP4, USP47, USP48, USP6NL, USP7, USP8, UTRN

Column: 41698_2025_1249_MOESM1_ESM.pdf-70-UXS1
Genes (49): VAV1, VAV3, VGLL4, VHL, VIM, VMP1, VPS13B, VPS13D, VPS26A, VPS29, VPS41, VPS45, VPS4B, VPS51, VPS54, VTI1A, VWA8, WAC, WASF2, WASHC4, WDFY2, WDFY3, WDFY4, WDHD1, WDPCP, WDR1, WDR26, WDR37, WDR41, WDR45B, WDR49, WDR62, WDR7, WDR70, WDR76, WIPF1, WIPI2, WSB1, WWOX, WWP2, XPO1, XPO6, XPO7, XRCC4, YAF2, YEATS2, YEATS4, YIPF4, YME1L1

Column: 41698_2025_1249_MOESM1_ESM.pdf-71-YPEL1
Genes (39): ZBTB20, ZC3H12B, ZC3H13, ZCCHC7, ZDHHC20, ZEB2, ZFAND3, ZFAND6, ZFP36L1, ZFP36L2, ZFX, ZGRF1, ZMAT3, ZMIZ1, ZMYM4, ZMYND11, ZMYND8, ZNF107, ZNF148, ZNF254, ZNF292, ZNF367, ZNF407, ZNF43, ZNF431, ZNF451, ZNF518A, ZNF609, ZNF652, ZNF654, ZNF714, ZNF718, ZNF83, ZNF91, ZNRF1, ZNRF2, ZRANB3, ZSWIM6, ZXDC
